Paper: PMC12229013
Gene lists read by software from the paper's tables and supplementary files (Rummagene). Names were converted to human gene symbols, whatever the organism studied; row order is not kept.

Column: 10020_2025_1261_MOESM4_ESM.docx-1-Gene
Genes (6): HK1, IL6, LDHA, PFKFB3, SLC2A1, SLC2A3
